Paper: PMC5156703
Source: Rummagene, which extracts columns of genes from supplementary tables. Genes are given as human symbols even where the study used another organism, and not in the table's order.

Column: fneur-07-00223.nxml--Unnamed_0
Caption: There were several patterns that emerged from these data (Table **4**)  Summary of qPCR resultsPS1Rc-fosIBA-1GFAPCOX-2TLR-4IL-1αIL-1βIL-4IL-6IL-10CCL2CCL3CCL5TNFα
Genes (10): IL10, IL4, CCL5, CCL3, TLR4, CCL2, PTGS2, GFAP, PSEN1, IL6
